Gene lists read by software from the paper's tables and supplementary files (Rummagene). Names were converted to human gene symbols, whatever the organism studied; row order is not kept.

Genes (1749): DNASE2, LAIR2, SEPTIN1, PRRC1, CCDC126, RAB29, HLA-DRA, NIPA2, SMCO4, CYB5A, CLCN7, TRAFD1, EXOSC3, PIBF1, PDK1, ZRSR2, TINF2, CLEC10A, CPVL, BLTP1, PITPNB, TAPBPL, DOP1B, ARL2BP, NMI, SYNE2, SPTBN1, LMBR1L, ARL6IP5, ASCL2, FOSL1, CDC14B, CDKN1B, VAMP5, NICOL1, LGALS1, ABL1, ANKRD28, SH3BGRL, IFIT3, DYNC2I2, CATSPER1, UBE2F, ARHGEF3, NGLY1, KYNU, PROS1, SLC37A3, IDH2, ELP2, CCND2, PRRC2A, IRAK4, ZFAND2A, XAF1, BCOR, ZNF366, GRN, COX7C, MPRIP, PABPC1, INPP5D, ATG3, SDF2, FLT4, PSMA6, PFKFB3, NSA2, LARP1, GPAT4, S100PBP, FGL2, ZNF830, EDRF1, PTGS2, ETS1, SLC2A3, MEF2D, ASPSCR1, ARHGAP30, BRD3, SNAI1, MRTFA, CXCL5, POLE3, NSUN4, PPIP5K2, ENTR1, AXL, NIBAN2, ATXN3, ZCCHC7, SLC39A4, COL4A1, TRPC4AP, FTSJ3, IER5, ASCC2, OPTN, TIMCC, MRPL49, PDIA3, GRAMD1A, APEX1, LDHA, FHOD1, ATP5F1A, SLC5A3, CASP4, CTSC, HLA-B, TMEM134, PKN2, SEMA6B, METTL26, CARD19, TAB2, GPN3, SNX11, KIF1B, SENP7, ZNF672, HCK, NOL3, ZNF274, VMA21, ZC3H13, MX1, CREM, PSMD7, ARL4D, GBP5, EIF3F, C1orf54, GAN, PLAAT4, DLST, HLA-DPB1, PPIH, MRRF, VPS72, SSU72, KCNQ1, EPN1, HOOK2, CD99, RDH14, NUMB, SLC12A9, PPP4R1, S100A9, UBE2B, VEGFA, NKAP, XPNPEP1, ATP6V0D2, SLC50A1, TRIM26, C19orf12, SGF29, TNK2, FCGR2A, EFHD2, TBC1D5, ZNF75A, MYO18A, KPNB1, RNF41, CD93, ART4, PSMB10, PPA1, CUTA, KLHL21, NGDN, PARVB, SLC25A36, STYXL1, RAB8B, TWF2, H4C3, B3GALT4, MALT1, ACTN4, IER5L, CDKN2D, RAB14, APOL2, HLA-DMA, GTF3C6, LZIC, PHF19, MAN1B1, CD276, CD44, FLI1, GAPDH, CTNNA1, PML, MPG, CD48, TBC1D9B, CALCOCO2, ACTG1, GOT2, AVL9, SLC9D1, SELENOI, BRI3, SUMF2, TENT4A, MAZ, API5, ARHGDIB, SOX11, VCAM1, PLAC8, TMEM243, RBBP7, ST13, LYZ, SLC39A13, THEMIS, ZC3H7A, CTSD, TRIM69, DCTN1, CSNK1G3, TIMP1, ERO1B, SP100, DENND1A, PHC2, PHLDA2, ZFYVE27, AGAP3, SETD7, PLD4, REX1BD, SMS, IRAK1, H2AC25, PRPS2, SEPHS1, ELOC, DDX50, MTMR3, ICAM1, FLOT1, CCNL2, BUD13, CCDC50, USF3, SEC24D, TM9SF2, TLR7, SF3A2, OLR1, PIGB, IVNS1ABP, GIMAP4, RELT, SP140, ZNF512B, PSME2, COX6A1, RNF166, B3GNT2, CHST15, PGGT1B, CLSTN1, CXCR4, ARMC1, ZMYND8, MTHFD2, RAB8A, PGF, CEP68, CARD9, HLA-DRB5, SHMT2, LONP2, LRRC47, LST1, ATP6AP2, FMO1, MIMS1, SERPINA1, SPTLC2, AGPAT3, ING4, GBP1, LMO4, HIVEP3, NAPRT, CD19, HERC4, TNFSF14, TMEM107, HLA-DQA1, SIDT2, GCNT1, IFT25, PPP1R11, CTSO, OMA1, DHX15, CLIC2, HDAC10, ZNF493, DOT1L, CAPN12, ZNF460, NDRG1, CACNA2D4, NCBP3, MFAP4, HLA-F, TUBB4B, TFF3, AKAP13, KDM5B, CXCL10, TEX264, ATF2, SRSF11, NSMCE1, PCGF1, ZNF430, NOC2L, VDAC1, FOXN3, BLVRA, ILF2, PKM, ZNF512, ANO6, LMAN2, RNF213, SCML1, RAB11B, SP110, UBAP2L, XXYLT1, PNP, DNAJA1, MIS18BP1, EIF2S1, OGFOD3, MRPL38, HSPB1, IRF9, CKAP2, AAGAB, GNL3, NDUFV2, STAG2, GRIPAP1, HILPDA, ENO1, WARS1, CBR1, MPEG1, DTX3L, CHSY1, C1QC, CYP7B1, CASD1, EXOC6, PCK2, ANPEP, NOP10, GSTK1, NECAP2, PLAU, UQCC4, STING1, GADD45G, ADAMTS7, SLC2A6, SELENOM, INSIG2, EEF2, CEP170, SF3B4, S100A8, SGSH, SPTLC1, DDAH2, METTL15, RPS26, IDH3A, DCXR, ZNF385A, MRPL19, DECR1, MAP4K5, NCOA1, ZBED1, SMC6, CFD, DENND4C, PHYKPL, SUGT1, YIPF3, CSNK1E, SECTM1, VPS13D, ZBED5, CDKN1A, GPX7, NAPA, RNF20, FARS2, HLA-E, LSM12, SLC61A1, CLDN1, NCF4, EEFSEC, ZC3H6, MTMR1, UBE2Q1, DCAF13, SF3B5, MAP2K3, NXT1, FZR1, ERP29, CALM2, IVD, CNN2, TSC22D3, PAK1, DPAGT1, FRG1, LACTB2, FGD2, TUBA1C, PPFIBP2, UCP2, CRLF3, RAPGEF2, NEK9, NGRN, BBX, ITFG2, PPCS, DOK3, PDGFB, EIF3M, MCTS1, SLC7A6OS, NELFCD, AGPAT4, RIPK2, NCOA7, RBM17, SEPTIN9, CNR2, MLX, HSPD1, ARHGEF6, TMEM165, IL21R, PPM1G, TMEM109, CDC73, ABT1, FBXO3, SFT2D2, DDX27, PDLIM7, GDI2, NT5E, SPAG9, EIF3C, ECM1, KLHL18, ANKRD37, ALDH2, SLC25A6, FBXW5, HSD17B12, LONP1, XCR1, MMRN1, ENO3, LAT, NEDD9, C14orf119, PDHB, PRP4K, DCAF15, CEP57, UBE2E1, SPOCK1, VCAN, VASP, TXN2, MYL6B, APLN, RPS6KA4, CAT, TRAT1, DCTN2, BTN2A1, HLA-A, ARID5A, ANKRD22, RPS20, HDAC9, TMEM176A, NSUN5, TMEM74B, TREM1, ACO2, YWHAQ, NFE2L3, COPS4, PIN4, ADPGK, GYS1, SLCO4A1, PEDS1, DDX60L, KLC1, CXCL11, SLC30A7, PPWD1, SGCD, JUND, HVCN1, PPP1R15A, CIITA, ITGAL, QRSL1, MAT2B, PARP4, NRN1, BTN3A1, CYP27A1, OGFR, DPP7, PLA2G2D, PRPF3, SLC16A3, TMEM45A, CRYZ, GMEB1, TACSTD2, EMD, EMP1, LAMC1, TNS1, COMMD8, NARF, PPP1R12A, RNPC3, HLA-DPA1, TMEM167A, RECQL, ADAR, RPS17, TCEAL9, LTV1, RLF, CMKLR1, GUCY1A1, LAMP3, IFRD2, PXK, FIP1L1, BIN2, LGALS2, AKR1C2, SNX22, MUCL1, TMEM175, KMT2A, SPP1, COL18A1, TNFSF13B, DGKZ, CLEC5A, MRPS9, SDHB, MICAL2, F8, TNFSF10, MRTO4, HAPLN3, HSPE1, DCTN6, TATDN3, SZRD1, GIMAP7, VCPIP1, SLC4A7, HMGN3, COL4A2, PACSIN1, FNIP1, EVA1B, STX8, G0S2, PEX2, ASCC3, NDUFV1, SLC11A1, UTP3, DDIT3, RCC2, ARRDC3, MRPS12, SMARCC2, PSMB9, RRAD, PTGER4, SDHD, CTDSP1, NLRP3, PMAIP1, SNRNP35, MRPL58, TRAPPC6B, REPIN1, CCL3, MMP14, MBD1, SP140L, DNAJB12, ZNF800, TRIM21, QSOX1, ZRANB2, DOK2, GJA1, COXFA4, NOTCH1, HTATIP2, RTP4, MIA3, MSRB1, SNX1, OSTM1, CXCL8, ANXA2R, AAK1, TUBB3, CHRAC1, EMC2, TSPYL4, EMC9, FBXO21, C1orf21, PPP1R14B, MAP2K1, SYMPK, LOXL1, FAM32A, TIPE2, NMB, NADSYN1, RHBDF2, FAM162A, CYREN, MIIP, GIMAP6, TMA7, NLRC5, ACOT7, AOAH, KDM4C, ILK, PRPF8, NR3C1, SFXN1, IFIT2, MRPS2, TLR8, ATM, PLEKHA1, ARL4A, RRP8, CPNE3, OAS1, EPSTI1, DDX59, THOC3, MRFAP1L1, DCPH1, PHF3, CXCL9, EPS15L1, BOLA3, RTN1, IL1RN, EVL, COX4I1, LYSMD2, COL27A1, ALG1, ELK4, RAB33A, ALYREF, TAOK3, CTR9, KRABD5, MNAT1, CDIPT, TRIM22, SPAG7, PDHA1, MT1E, GIMAP5, GNG2, ATP6V0B, THAP1, BTN3A3, SLC7A7, ARCN1, RHOC, FASTKD4, NADK, MT1F, PLEKHG5, ATP5PB, ZNF395, NOP56, TMEM138, MRPL52, ARMC8, EIF4H, ADI1, CRAT, TMEM65, PLBD1, RCAN3, UPP1, CADM1, SAMHD1, FMNL3, CD3G, OSGEP, FGD3, PEPD, ARRDC1, CLU, SBNO1, GRINA, GIMAP8, PMPCA, MTDH, HDAC7, SAP30, TMSB4X, CFAP20DC, SIPA1L1, CBFA2T3, SLC66A2, ZNF394, CERS4, NUDT22, CNTRL, C15orf61, MAN2B1, BNIP3, CD38, TUT7, HMG20B, SSRP1, CLEC9A, CD86, IDO1, MMS19, EID1, DNASE1L3, METRNL, RBM15B, UAP1L1, NUP88, TRNAU1AP, RALA, ITGA4, SAMD9L, RNF19A, UBN1, SNAPC2, BOD1L1, PDLIM1, ATAD3A, PNRC2, EXOC7, SCFD1, ZPR1, RCN1, GRAP2, ATF4, PHF11, ESYT1, SNX2, H3-3B, RANGAP1, ARFGAP1, SLTM, LASP1, DCAF8, MMP15, EXOG, RMP64, SDHC, GTF2F1, ANGPT1, ALDOA, NOL8, MT1X, TMUB2, SEC23A, PLCD1, PSIP1, RABEPK, MIOS, TMEM258, SNAPC1, SNRNP70, RALY, CDK11A, DCAF7, NOAZFP, SLC16A10, CXCL16, IFI35, ETS2, DDX60, KATNBL1, BST2, MCM3AP, NDRG3, PDPN, RNF135, SOCS3, BCAP29, MRPL18, DDX52, SLC35A4, ALG12, GRWD1, LUC7L3, PGK1, ANKRD9, PDE4A, PIK3CD, EIF4EBP1, ITGB1, EPHA2, MICALL2, ISCU, ARL11, NNT, SLC25A45, BEX3, TGFB1, ADSL, SMIM12, PTPN22, BTK, FBXO44, SLC26A6, HIGD1A, LCOR, MED19, OCEL1, TMEM223, ENPP2, BAG6, ANTXR2, SRP68, PDE7A, MLLT11, SETD3, ELMOD3, PSME1, NAAA, CBL, DYNC1I2, C12orf76, SRPRA, MRPS23, PLEKHG1, AUP1, EIF4E, H3-3A, GSDMD, MRPL44, DCPS, BLTP2, DRG2, ZC3H14, HSPG2, GPSM3, JOSD1, RASAL3, ARMCX6, PIAS1, PTPN7, GOLGA4, UQCC3, FLT3LG, GTF3C1, PARP9, STAT1, KIF20B, NSMCE4A, WASF2, FAF2, ZAP70, COMMD1, EMC8, PRNP, ERAP2, GPATCH4, PARVG, CUL5, KIFC3, KCNMB1, TOR1A, EFCAB14, NOB1, SHTN1, CWC27, PSPC1, RP2, RNASEH2B, MILR1, KLF10, DAPP1, ARHGAP9, MRPL41, CKLF, ABI3, TRMT2A, ASPH, UBE4A, PAPLN, FBXO7, B2M, CXXC5, IFI16, BCAT1, C6orf89, HLA-DMB, APOBEC3G, DNAJA3, ARSB, COMMD10, PTPRN2, LRCH3, DYNLT1, SCPEP1, UBL5, LXN, PICALM, SSBP3, TRAPPC4, CAPZB, PDCD1LG2, LPAR5, ERICH1, BECN1, NUP37, NDEL1, NRBF2, SLC12A7, RPL39L, RABGAP1L, HMGN2, FCHSD2, RASA4, MRPS7, TBP, TMEM108, RBCK1, DHTKD1, PLPBP, MRPL27, ST3GAL4, APOE, MGA, FUCA2, TOP1MT, DIDO1, ENO2, ITGA2, TNFRSF10D, MYO1F, ANKRD44, RUNX1, UBQLN2, WDR70, KLHL28, TFEC, LGALS3BP, CLMB, FLNB, SPART, TRAPPC2L, GEM, DUS3L, CASP8, NCKAP1L, APOL6, PARP14, TRAF3IP3, DIMT1, TOPORS, HIGD2A, AKIRIN2, RAD17, IQSEC1, DNAJB1, CEBPZOS, SH3BP2, CEBPZ, APOBEC3C, SF3A1, SOD3, ARHGAP25, PYGO2, LEPROTL1, RAB11FIP1, ZNF638, ITGA5, LY9, RPL36, ID1, H2AJ, HCFC1R1, DVL2, AP2A1, TPGS2, GCSH, SUPT4H1, PLIN2, DTX2, DENR, RRP12, ZNFX1, LENG8, RAP1GDS1, FRZB, PPP6R1, CD9, HK2, DDX17, NUP93, CLSTN3, NCF1, VWA1, USP4, SERPING1, ERO1A, SLC43A3, GSDME, MEPCE, SNRPF, DDX41, IKZF1, PHPT1, TMEM106B, ZKSCAN1, ADCY3, TSEN34, PLK3, TNFRSF14, MIF4GD, DDOST, ELOVL1, CRBN, IL15RA, FCGRT, ATP13A3, ATP13A2, ADA2, ANKLE2, MED11, ILF3, RBL2, CCPG1, MCRS1, CD109, TRANK1, CCL2, COLGALT1, DNAJC8, PRPF31, TLR10, TRIM56, RGS16, CSTB, RAB34, SERPINE1, BTN2A2, C16orf54, TMEM140, MAX, SPOP, ETV7, ATP5F1E, SPTBN5, PSMC2, H1-2, IER3, TAX1BP1, PDPK1, HLA-DOA, FBXO6, FAM111A, TNFRSF25, IL17RC, CASP5, EP400, VPS35L, MSRA, TRIP12, EGFL7, ZNF302, CALHM6, SMARCC1, TMEM120A, TNFSF13, MMP24OS, CASP1, PABPN1, LTBP3, MYD88, COA8, ODF2L, GPI, SERPINB2, HSPA1B, TMED2, FCGR3A, BDP1, PLP2, KLHDC3, PLEC, SFN, MAPK13, TMEM256, KLF12, TOMM5, SNX4, ZNF195, ME2, TIMM23, RRAGA, DBNL, PDE8A, LIPA, PANK2, SH2B1, MED13, GTF3C2, NFATC3, EEF1A1, BICD1, LIMD2, POLR2H, PEX11B, SERTAD1, RAB1B, MB21D2, ZNF107, SLC2A1, AASDHPPT, KEAP1, AP2B1, MVP, SREK1IP1, C1QA, ALOX5AP, TRIM14, CUL9, PGAM1, TNKS2, VPS25, PPM1K, RCC1L, VAMP8, TFCP2, PHLDA1, MRPL16, BIRC5, ENTPD4, LILRA4, MAP3K8, VRK2, TTC1, YTHDC2, CEP20, ID3, PERP, FSCN1, GPATCH11, FOSL2, LAMTOR5, KIF13B, SGMS1, CHMP7, PPP1CB, ZNF24, DENND2D, DYRK2, AIM2, ISG20, CD82, LOXL2, EXOSC10, NCOR1, KIAA0040, HGSNAT, NFX1, UBE2M, RNASE1, CRYBG1, MRPL46, SNAPC5, DENND4B, MED28, MYOF, DCLRE1C, TRPV2, UBE2C, FAM76B, MRPL50, IL12RB1, JAML, C3orf38, CDC42SE1, UBL7, LGALS9, LAMTOR3, TIFAB, POLK, P4HA1, EPHX1, AP5M1, WDR43, MRC1, HTATSF1, RAC3, BLCAP, FILIP1L, PYCR1, MAF1, MDP1, PRCP, REST, ZNF106, ABHD14B, EMP3, MRPS22, SLAMF7, TUBA1A, CHTF8, NAGPA, STK25, VDAC2, GAPT, UVRAG, MYO1B, THAP7, LBH, SNRPD3, ITSN2, RNF8, LAGE3, AKAP10, CABIN1, ERCC5, CD47, RFX5, RELN, ECSIT, CDC25B, GPBAR1, CCL19, TXNIP, BCKDK, FAS, ATXN1, ITM2B, MTX2, XPO6, MRPL55, WASHC2C, SLC31A2, CORO1B, ZNF267, CCDC28A, THAP4, IRF1, RFLNB, CAMK2D, PPP1R7, AATF, RABGGTB, SHFL, UBE2L6, GBF1, HOMER3, ITGB2, TANGO2, ELF2, IRF2, RAD51C, RUFY4, CMPK2, SEPHS2, UGP2, DCAF11, DTNBP1, FAH, STIP1, STX6, PLAUR, THRAP3, COPS5, UBAC2, DPP9, PNN, MXI1, NUCB1, SLC2A9, SRRT, ATP8A1, HTRA1, NUP58, RHOB, IGSF6, ZSWIM7, SNX27, NCOR2, FAM13B, PHC3, SYTL2, ANAPC1, MT1G, CSK, MAOB, APOL3, ERAP1, SLU7, APOL4, SDAD1, RPL7L1, RFC1, COXFA4L3, RBBP4, ACP2, MS4A6A, C1S, ARLN, JAK2, OST4, SEMA3F, FAM174C, TTC14, ARHGAP17, NPRL3, PATL2, ITPR1, SLC2A5, STXBP2, L3MBTL3, MYO19, DGKA, FLII, DELE1, BBIP1, MCAM, PDLIM2, SPI1, ERGIC1, NUMA1, ZMYM5, GSTP1, MYCBP2, HIF1A, SLC38A1, NUDCD3, BNIP3L, RNPEP, YWHAH, LSM4, DIAPH1, HMG20A, TNFRSF18, PILRB, SLC66A3, MPHOSPH8, DNPEP, ATG12, SDHAF3, IL18BP, PPIE, MIA2, ABHD6, RBM23, NME6, KPNA5, PTPRC, BATF3, PLEK2, MMP25, TAP1, MIF, CTSS, ANXA7, PRELID1, ADM, COA6, TASOR, CCDC22, DSC2, CPQ, SNX20, A1BG, LYRM2, RTF1, TRIM25, PCSK7, TAPBP, GIGYF2, SLC25A37, ST6GAL1, HLA-C, HSPA8, CCND1, CD74, MPC1, EHD4, KAT5, BDKRB2, GTF2I, NUB1, S100A10, RABEP2, CCDC14, RSAD2, TPR, ALDH16A1, PUS7L, SPRY4, SNRPG, SCARF1, ALDOC, CLTA, RARRES2, SCIMP, ITFG1, BLTP3A, CNTLN, KIF1C, DENND1C, ATP5MC1, NACC2, LPCAT3, SNRPN, ADARB1, ARMH1, MIER1, UBE2S, LIG1, IL16, TSPO, MTA1, MR1, P2RY8, NCR3, SEMA4B, RASSF5, GNPNAT1, ANGPTL4, NCOA4, TWSG1, APBB1IP, KMO, GRB10, CAVIN1, CCL20, CD37, CHMP5, CD83, KPNA4, CMC1, ABCE1, ZNF22, ME1, ITGAM, PTPN6, ERAL1, CRTAP, MRPL11, GHITM, ANKH, INTS9, PLEKHF2, EDEM1, EIF3H, CAST, GNPAT, UBE2E2, LARP7, USP10, TFPI, ZNF770, HIP1R, YLPM1, C19orf25, RIMOC1, USP39, TMED3, MAB21L4, ADNP, PET117, RAI14, SEC61G, VPS4A, TXNDC15, RBMX2, EMC10, SEMA3A, OLFML1, CCL21, APLP2, SLAMF9, HSD11B1, BTN3A2, KLHL7, SHKBP1, RPL7, HSPH1, ANKRD11, C8orf33, FKBP4, MCM3, HSPA6, KRT81, PTRH2, MRPS33, IMMT, PDCD2, CARD16, CLNS1A, PARP1, KIFAP3, MRPS18B, ADAM8, RAB1A, PELI1, NCLN, TAP2, ZNF277, NAMPT, OSER1, IL18, GBP4, PSMB8, EIF4G1, NUPR1, CENPF, DR1, DYNC1LI1, KLF3, CMTM6, MAST3, RPL35, FLT1, JAZF1, DDX54, P2RY13, INPP4B, SERPINH1, SH3BGRL3, RPL22L1, KRT86, SIGLEC10, SIPA1L3, FCGR3B, TCN2, SAMD9, TTYH3, LRRC61, DCUN1D3, DYSF, TIMM8A, VDAC3, LGR4, ALG3, SC5D, MRPS18C, CENPX, SAT1, NR2F1, CGRRF1, NRIP3, TMBIM6, FUBP1, MOB3B, ASF1A, HPS1, PLSCR1, SKAP2, GABARAPL1, NPC1, ST3GAL6, XIAP, HNRNPH1, CASP3, PPFIBP1, TGFBR1, NDUFB10, EBP, RARS1, IFITM1, PTP4A1, P2RX4, UBE2T, PIGBOS1, PSTPIP2, UBE2R2, FAP, WDR54, NEK8, RAD23B, NR1H2, TVP23B, RNF114, VRK3, WAPL, GIMAP2, GPER1, LAP3, MTLN, NDUFAF8, C2, CA2, ORAI2, LRP10, NDUFAF3, USP11, YIF1B, LIN7B, HBEGF, HAX1, EML3, SON, DCP1A, KCNMA1, HEATR5B, C1QB, SARAF, STMP1, VPS13B, SPRYD3, EIF3D, CYBB, MACF1, SLAMF6, SETD5, UBA7, TPTEP2-CSNK1E, EPAS1, MLST8, GPR155, DENND3, LRRK1, ARHGAP1, AKR1A1, DEF8, RNF7, RSU1, SDC2, TOR1AIP1, FMO2, GBP2, DDIT4, FYB1, INF2, ARFGAP3, PSEN2, ABCB7, PTGER2, STAT2, MTHFS, DHX32, NRAS, CAVIN2, UQCRQ, PPID, TBC1D10C, IFIH1, VKORC1, CTSW, LNPK, AP1S1, TYMP, G6PD, AHCY, HLA-DRB1, RAD23A, LY6E, MAPKAPK3, ANKRD12, TMEM131L, BHLHE40, PRR7, CUL1, ANAPC16, RPP38, CNIH1, NUDT4, CIMAP1B, TPI1, STX11, AK4, ASXL2, ELF4, ST3GAL5, SMOX, PRMT2, JAM2, SELL, S100A2, ALDH1A1, PCGF2, DNAJB4, VTI1A, TMEM14B, DAP3, SPPL2B, XPA, PCMTD1, CWC22, TSPAN4, APOL1, YJU2B
Column: Table1.xlsx-Table_S1-Unnamed_1

Genes (1225): RHBDF2, BNIP3L, ST13, BCAP29, FLOT1, FCGRT, SEPHS2, NFX1, ECSIT, CCL3, EML3, DNAJB1, CLIC2, SNX1, CCND2, SF3B5, DOT1L, DDX27, ZNF22, EHD4, INPP5D, RAB1B, CUTA, DNAJB12, OLFML1, PPIE, S100PBP, NUP37, RBBP7, SEMA3A, KLHDC3, CCDC22, MALT1, TBP, ZMYM5, ASCL2, SDAD1, G0S2, RAD23A, RTP4, IFI16, ITGA5, SAT1, RABEPK, STX11, SF3B4, SNAPC1, ACTG1, NUCB1, LASP1, BTN2A2, IL21R, SLC2A3, SDC2, ZRSR2, ID1, TNFSF14, TOPORS, PRPF3, APLP2, ZC3H7A, STAT2, LRRC47, EIF2S1, CABIN1, IVD, ITGB2, JAM2, B3GNT2, RALA, ADNP, EVL, RSU1, IDH3A, SETD5, PSIP1, CSNK1G3, HMG20A, ZNF195, C1S, HERC4, PLAU, RAB14, BLTP1, CLEC5A, DHX15, ARHGDIB, PRPS2, GBP1, SNX4, MIF, DGKZ, AATF, FARS2, TNFRSF14, RPP38, GBP2, SEC23A, CLEC10A, KMO, KPNA5, AKR1A1, BIN2, NCOR1, CKAP2, CEP170, PRRC1, TIMM23, TOR1A, MT1G, PTPRN2, MRPL44, CLTA, SPTLC1, ASF1A, RPS20, GRWD1, RNF7, CTR9, SNX11, GHITM, CXCL5, ACTN4, EPHA2, NCKAP1L, NAGPA, MAN1B1, CBR1, ANAPC1, SDF2, SLTM, TMSB4X, HCFC1R1, TPI1, ADPGK, SPOCK1, PLP2, VPS4A, DCP1A, PICALM, LY6E, DAP3, PSMC2, IKZF1, MICAL2, IL16, ARL4A, ITSN2, DENND3, PPFIBP1, CALCOCO2, STYXL1, ATXN3, NSUN5, PHC2, PDLIM1, EMD, DDIT4, GABARAPL1, SH2B1, MLLT11, NOAZFP, BCKDK, SERPINH1, ACP2, CGRRF1, EPAS1, CD93, DNAJB4, SNRPD3, COMMD1, TMUB2, SKAP2, CUL5, SEC61G, PDCD1LG2, CRLF3, CD19, NME6, ENO2, GPSM3, BECN1, FZR1, FILIP1L, FCGR3B, ARHGAP17, PCK2, CCPG1, APEX1, SAP30, PITPNB, ANGPTL4, IL1RN, EEF2, APOL3, STX8, UBL5, CCNL2, TRAF3IP3, ACO2, RABGAP1L, AGPAT4, HMG20B, RSAD2, MMRN1, CASD1, DNAJA1, ADAR, MAST3, PRPF31, GMEB1, RTF1, PDK1, LYZ, PHLDA2, MRPL16, STK25, SGCD, YIPF3, ATF2, MAP2K3, LSM4, PCGF2, PTGER2, EIF4H, PLSCR1, RCN1, ALDH2, DENND2D, SIDT2, ZBED5, FOSL2, PABPN1, ABT1, ID3, CAPZB, TAPBP, ZNF638, LRCH3, MXI1, FLT1, IL17RC, VPS13D, SLC16A3, GTF3C1, LYRM2, PRP4K, SLAMF7, ATG3, PGGT1B, GSTK1, DYRK2, LGALS1, PSMA6, GPI, TRAPPC4, C1QB, CD82, TOR1AIP1, KLHL18, GIMAP5, ARHGEF6, KYNU, TMED3, SLC16A10, RAD51C, MRPS2, ZNF267, SDHB, ARL2BP, NCR3, ABL1, ATM, GIMAP6, TRIM26, DDX54, PLEKHF2, ASCC2, SYTL2, LEPROTL1, COXFA4, NDUFV1, RAI14, SLC2A5, SH3BGRL3, VASP, ATF4, LAIR2, PCGF1, CD47, FAH, S100A2, IFIT2, PNRC2, NRN1, RPS26, ANPEP, ASCC3, CORO1B, PPP1CB, MMP14, SPPL2B, COL18A1, PTPRC, PSME2, TLR8, TFF3, MICALL2, ZNF460, GOT2, TMEM45A, TCN2, FLT4, CLCN7, SH3BGRL, F8, SNAPC5, TAX1BP1, MAPK13, KCNQ1, RPL7, KIFC3, NIPA2, TMEM165, RNF8, NMI, SMARCC2, NDEL1, SLC7A7, PTGER4, ANKRD11, USP10, SFN, PPP4R1, SGSH, CCND1, CCL21, KPNB1, IFITM1, MRPL52, TNK2, PDLIM2, TRIM25, PRPF8, LGR4, SOX11, TRIM21, ICAM1, FCGR2A, BRD3, CPNE3, DDOST, CFD, RUNX1, ADI1, ISCU, UBE2E1, CENPF, PTPN6, MRPL41, SETD3, ELF2, CBFA2T3, GCSH, FAS, MTX2, TXNIP, CD38, CASP3, RNASE1, IRF1, NCLN, MCTS1, SSBP3, PHLDA1, TAPBPL, TFPI, ETS2, RBM15B, RLF, ZNF672, ETV7, CASP4, NOC2L, PDHA1, LTBP3, ILF2, PUS7L, UBN1, SLC25A6, CD9, MRPS33, SDHC, PLCD1, UGP2, TTC1, ALDOC, PSEN2, MRPS12, RPS17, IRF2, SLC2A1, NDRG3, LACTB2, PGAM1, COPS5, LIG1, AKR1C2, FLT3LG, VPS13B, MAN2B1, QRSL1, ARSB, YTHDC2, PILRB, LXN, HPS1, MRPS18C, HMGN2, ZNF274, CKLF, SLC2A9, GIMAP4, TFCP2, MCAM, INPP4B, ME1, NSMCE4A, CLNS1A, SLCO4A1, PML, TWSG1, DENND4C, CALM2, LIN7B, ZC3H14, TRIM22, MPG, PPFIBP2, NADK, FRG1, SMARCC1, CXCL10, MYCBP2, DPAGT1, MRC1, NCOA1, CTSC, DHX32, NRIP3, SP140, RRAGA, ENTPD4, OLR1, TMED2, AKAP13, HSPG2, SLC12A9, MTA1, CAST, PDIA3, TRIP12, THAP4, SPOP, HK2, ATP6AP2, CLU, SOCS3, HIGD2A, PRR7, LGALS3BP, THRAP3, PPP1R7, CRYZ, C8orf33, FCHSD2, PLK3, REST, CASP5, VCPIP1, CTNNA1, SLC2A6, CBL, TIMP1, MRPL18, STIP1, CD37, ATP13A3, MT1E, RAB11B, GTF2I, PHF3, TFEC, API5, MRFAP1L1, SERPINE1, CHMP7, IL12RB1, UBQLN2, NUMB, COMMD8, EFHD2, CSTB, MGA, NR1H2, ITFG1, DCPS, IER3, LGALS2, TXN2, CEBPZ, FAM111A, FAP, PRMT2, PERP, UBE4A, IFIT3, TMEM109, LARP1, RIPK2, PSMB9, GAN, FASTKD4, RBL2, FHOD1, GSTP1, ENO1, ANXA7, PNN, SFT2D2, ADAM8, TMEM106B, STXBP2, ANKRD12, SNRPN, SMOX, SCFD1, MLX, UCP2, BDKRB2, PTPN7, GRINA, THAP7, LMAN2, ILK, ALOX5AP, UPP1, DOK3, AASDHPPT, CD83, IER5, PSTPIP2, TRPV2, SPAG9, TNS1, RTN1, RARRES2, RPL36, LARP7, IFI35, CYBB, NOL8, CMTM6, KLHL7, MCRS1, NLRP3, BST2, MTHFD2, MMP25, RFC1, ZKSCAN1, ETS1, CASP8, CD48, NCOA4, SLC39A4, ENO3, LAMC1, SAMHD1, IQSEC1, SNX2, PPA1, KIF1B, HCK, ITGA2, TAOK3, CLDN1, SPTBN5, VAMP8, RAB33A, HSPE1, FOSL1, BTN3A3, SNRPG, ABCB7, SLC9D1, EIF4EBP1, RDH14, PSMB8, XCR1, VEGFA, PROS1, MRPL11, SIPA1L3, MAZ, RPL39L, HSD11B1, MAP4K5, PSMD7, ZNF302, CXCL11, SNAPC2, DCTN2, RNF20, RAPGEF2, NECAP2, LBH, SLC11A1, TAP2, ISG20, SF3A1, CPVL, BTN3A2, HSPH1, VRK3, SYNE2, TNFSF10, KLF12, COL4A2, SLC5A3, EXOSC10, TNFRSF10D, ZAP70, CAMK2D, SIPA1L1, IFIH1, GYS1, NFATC3, PDE4A, ARL4D, KIF13B, NEK9, FKBP4, CD74, HOMER3, RP2, GNPAT, VCAM1, NEDD9, DCXR, PTGS2, FMO1, ANKH, GTF2F1, ITGAL, DYSF, ENPP2, OCEL1, SNX27, CDC14B, PPP1R12A, RPS6KA4, CMKLR1, TPR, IFRD2, SNAI1, ITGAM, FLNB, AGPAT3, IL18, FCGR3A, MED28, CDC25B, CXCR4, EIF4G1, MAPKAPK3, NNT, DENND1A, ADARB1, PTP4A1, CDKN1B, HIVEP3, DYNC1LI1, CD3G, ZBED1, RAD23B, ITGA4, RALY, SP100, ATXN1, UBE2B, GRAP2, TIMM8A, PGF, ASPH, APOE, VRK2, ARMC8, LDHA, OSTM1, SF3A2, APOL6, NCF1, DHTKD1, CYP27A1, RBM17, VAMP5, RAP1GDS1, PPP1R14B, MSRA, MFAP4, LST1, EMP1, NARF, BLVRA, COPS4, PARP1, MVP, SCPEP1, MAP3K8, DOK2, SENP7, CYP7B1, CLSTN3, CTSD, STAG2, JUND, MAX, PRCP, EBP, PFKFB3, TWF2, ERICH1, PDPN, COX4I1, ASPSCR1, SHMT2, PIK3CD, APBB1IP, DNASE2, P2RY13, DYNLT1, EID1, MEF2D, FBXO3, DDX41, ZNF395, RANGAP1, PARVB, NR3C1, UBE2L6, RASA4, CD44, G6PD, LIPA, CYB5A, CSK, DR1, DCTN1, ARCN1, PEX11B, PHC3, MACF1, LSM12, KIFAP3, PPID, KLHL21, DCLRE1C, ATP6V0B, CA2, DDX17, RHOC, MAP2K1, CTSW, NRAS, ZNF394, PDGFB, LOXL1, ITGB1, MS4A6A, IDH2, HSPA6, VDAC2, PPP1R15A, HSPD1, NXT1, RHOB, DENR, USP39, MRPS7, NGLY1, PMAIP1, SPP1, CUL1, NCF4, DNAJC8, BNIP3, PDCD2, MTDH, CXCL9, MMP15, AHCY, HSD17B12, S100A8, ARMC1, GBF1, BTN2A1, TGFBR1, RNASEH2B, SON, PEPD, CASP1, NPC1, VKORC1, SERPINB2, PIN4, IVNS1ABP, SLC25A37, ACOT7, HAX1, KRT81, RNF41, ILF3, DDAH2, CDKN2D, MRPL19, SSRP1, BCAT1, RRP12, TSPYL4, VPS72, NOTCH1, DNASE1L3, YJU2B, SPAG7, BLTP2, APOBEC3C, AXL, SEMA3F, MX1, SBNO1, FIP1L1, PSMB10, ST3GAL5, UBE2Q1, SERPINA1, NRBF2, EPS15L1, COMMD10, KPNA4, CDC42SE1, PDE8A, DIDO1, ST3GAL6, NR2F1, RBCK1, MAOB, TSPO, TMEM134, CEP68, COL4A1, TBC1D9B, PHF11, DVL2, NUPR1, MIA3, HSPA8, DDX52, SPTBN1, CSNK1E, CTSS, MYD88, LRRC61, LRP10, KIAA0040, MIA2, TINF2, GRN, ANKRD28, ARHGEF3, POLR2H, RFX5, PLAC8, ELK4, APOL2, TREM1, RELN, IMMT, PRNP, RBBP4, TAP1, NDUFV2, PLA2G2D, TM9SF2, KIF1C, VDAC3, PKN2, PELI1, TRPC4AP, MRPS22, MTMR1, EXOC7, SMS, CAT, LAP3, ADSL, HIGD1A, YWHAH, LMO4, SDHD, PPM1G, UBE2S, CREM, ATG12, MYO1B, PPCS, HSPA1B, GTF3C2, RABGGTB, TRIM14, USP11, ITFG2, SPTLC2, SLC12A7, FAM32A, RAD17, CCDC14, GCNT1, SPRY4, GAPDH, PSPC1, AP2B1, SH3BP2, PAK1, P2RX4, NUP88, NUDCD3, PYCR1, ADCY3, FSCN1, PPP1R11, SFXN1, AUP1, MTMR3, STAT1, PDPK1, YWHAQ, SOD3, SLC31A2, SELL, AAK1, GOLGA4, IRAK1, GPX7, IGSF6, HMGN3, ARL6IP5, RAB8A, SLC61A1, ZNF493, TACSTD2, OSGEP, MR1, CCL20, LONP2, DTX2, LRRK1, PGK1, ARID5A, TNKS2, TNFRSF25, NUDT4, KCNMA1, RAB11FIP1, GNL3, FUBP1, INSIG2, CRAT, DRG2, POLE3, SAMD9, XPA, HIF1A, VWA1, ME2, ERP29, TUBB3, LY9, GPATCH4, UBAP2L, GDI2, EP400, PTPN22, NMB, ATP13A2, ECM1, LOXL2, B3GALT4, DSC2, ELOVL1, SPI1, NDRG1, RAB1A, UVRAG, DLST, GEM, DDIT3, MCM3AP, ALDH1A1, RABEP2, ERCC5, LIMD2, NUP93, C1orf54, CDC73, EPHX1, USP4, ABHD6, MNAT1, ITM2B, AKAP10, PPWD1, ALG3, TMEM176A, SMC6, UAP1L1, RPL35, EMP3, NOL3, CCDC28A, KCNMB1, TGFB1, DNAJA3, FTSJ3, REPIN1, RRAD, JAK2, MAT2B, EPN1, CTDSP1, SERPING1, NT5E, VDAC1, CHSY1, KEAP1, TLR7, NADSYN1, MRPS18B, CEP57, PSME1, RECQL, ITPR1, EEF1A1, TRAPPC2L, BIRC5, PTRH2, PIAS1, FBXO21, COX6A1, ING4, C2, DAPP1, SLC25A36, TRAFD1, WDR43, KLF3, PPIH, C1QA, ALDOA, OAS1, BICD1, B2M, ARHGAP25, ARHGAP1, HSPB1, STX6, CCL19, DENND1C, HTATIP2, CTSO, MYL6B, CNR2, ST3GAL4, CDKN1A, RAB8B, SLC43A3, SLC38A1, PARP4, PMPCA, CHMP5, CIITA, S100A10, RNPEP, ANGPT1, PLAUR, DIAPH1, FGL2, LAT, HBEGF, HOOK2, BTK, KLF10, TMEM140, HTRA1, PABPC1, EIF4E, BLCAP, UQCRQ, ABCE1, CD86, NGDN, GADD45G, SEPHS1, CDIPT, NCOR2, DYNC1I2, TNFSF13, EDEM1, MTHFS, TRAT1, ADM, FRZB, AIM2, CRTAP, P4HA1, SUPT4H1, ERAL1, SNRPF, MRPL49, FBXO7, NGRN, MRPL46, THAP1, SEMA6B, HIP1R, ZNF24, GRB10, ATAD3A, RAC3, TSC22D3, HGSNAT, FLII, ST6GAL1, DGKA, SLC4A7, CLSTN1, ELF4, ZC3H13, SLC26A6, FMO2, TBC1D5, CRBN, SP110, SECTM1, LAMP3, COX7C, MCM3, APOBEC3G, MT1F, HTATSF1, MBD1, C1orf21, NFE2L3, AP1S1, TSPAN4, CARD9, DNPEP, ARMCX6, CCL2, RBM23, XPNPEP1, DCTN6, TEX264, AOAH, GJA1, JOSD1, IL15RA, UBE2M, LGALS9, ZNF430, PDLIM7, DDX50, PANK2, SCARF1, TSEN34, LONP1, OPTN, NUMA1, CNN2, LAGE3, BCOR, HDAC9, BTN3A1, YLPM1, ARFGAP1, PCSK7, EGFL7, SCML1, DENND4B, WDR70, SYMPK, PLEK2, ASXL2, MT1X, PDHB, OGFR, MYO1F, PLEKHA1, DECR1, NAPA, FGD2, SEC24D, ARFGAP3, LILRA4, ALG12, RGS16, ATP8A1, S100A9, RBMX2, ADAMTS7, APOL1, PIGB, ART4, XPO6, FLI1
Column: Table1.xlsx-Table_S2-Table_S2_The_result_of_univariate_Cox_regression_analysis_of_TPS_genes

Genes (21): IL15RA, SFN, TRAPPC4, SNAPC2, SAP30, TTC1, G6PD, STK25, TREM1, TRIM25, DYNC1LI1, SOX11, ALG3, SF3B4, S100A9, GRWD1, SPP1, ITGA5, PPM1G, TMUB2, PANK2
Column: Table1.xlsx-Table_S3-Table_S3_Differentially_expressed_genes_identified_by_Boruta_analysis

Genes (15): SLC7A11, CTSC, TALDO1, SDC3, MAP2K2, MCC, EGF, CSTB, CDCA8, MMP9, PDSS1, CLTA, HMOX1, NRAS, TNFRSF11B
Column: Table1.xlsx-Table_S6-Unnamed_2

Paper: PMC12627068 (part 1 of 3)
